Paper: PMC5613000
Source: Rummagene, which extracts columns of genes from supplementary tables. Genes are given as human symbols even where the study used another organism, and not in the table's order.

Column: 41598_2017_Article_11620.nxml--Gene
Caption: the literature, the RettBASE: MECP2 Variation Database, the Exome Aggregation Consortium (ExAC), HGMD® Professional 20**1**  Potentially pathogenic and causative SNVs detected, excluding RTT genesSTXBP1KCNQ2SLC2A1TCF4MEF2CSCN2ASYNGAP1CACNA1ICHRNA5GABBR2GRIN2BHCN1
Genes (12): HCN1 GABBR2 TCF4 MEF2C STXBP1 CHRNA5 SCN2A CACNA1I KCNQ2 SLC2A1 SYNGAP1 GRIN2B
